Paper: PMC9880756
Source: Rummagene, which extracts columns of genes from supplementary tables. Genes are given as human symbols even where the study used another organism, and not in the table's order.

Column: JMV-95-0-s003.xlsx-Nasal_corr_matrix_pq_4genusRA_C-Cytokine; JMV-95-0-s001.xlsx-Wang_JCI_Insight_Table_S1-Cytokine
Genes (20): IL22, IL4, VEGFA, HGF, IL17F, IL15, CCL5, IL13, CXCL10, EGF, IL6, IL17A, IL2, IL5, IL3, IL7, CCL2, IL10, IL9, CXCL9
